Gene lists read by software from the paper's tables and supplementary files (Rummagene). Names were converted to human gene symbols, whatever the organism studied; row order is not kept.

Genes (10): PARVA, DHRS13, NLGN3, PXDN, RTP1, FARP1, CRLF1, PDIA2, KIF13B, LEF1
Column: NIHMS1537448-supplement-SI_dataset_2.xlsx-SI_Dataset_S2_MAGMA-neural-gene-Unnamed_605
Caption: of 698 manually curated gene sets with a neural theme (subdivided into eight categories) (**Supplementary Dataset 2**)

Genes (10): MYO10, DNASE1, GCM2, ZNF644, PIPOX, RAD9B, OR8G5, GPRIN1, ARID2, UBR5
Column: NIHMS1537448-supplement-SI_dataset_2.xlsx-SI_Dataset_S2_MAGMA-neural-gene-Unnamed_606
Caption: of 698 manually curated gene sets with a neural theme (subdivided into eight categories) (**Supplementary Dataset 2**)

Genes (10): SUCO, CACNA2D2, SPTB, TRAP1, OR8D1, RFWD3, SEZ6, COXFA4, TTL, TFAP2D
Column: NIHMS1537448-supplement-SI_dataset_2.xlsx-SI_Dataset_S2_MAGMA-neural-gene-Unnamed_607
Caption: of 698 manually curated gene sets with a neural theme (subdivided into eight categories) (**Supplementary Dataset 2**)

Genes (10): MYO18A, CPLX2, MRPL28, TNC, PPIP5K2, HSD17B7, SHROOM1, ADGRG1, GDF7, OR8D2
Column: NIHMS1537448-supplement-SI_dataset_2.xlsx-SI_Dataset_S2_MAGMA-neural-gene-Unnamed_608
Caption: of 698 manually curated gene sets with a neural theme (subdivided into eight categories) (**Supplementary Dataset 2**)

Genes (10): KRT82, RDH10, ATP6V1B2, GIT1, ADGRL2, PHACTR1, VPS54, S1PR2, OR8B2, PGAP6
Column: NIHMS1537448-supplement-SI_dataset_2.xlsx-SI_Dataset_S2_MAGMA-neural-gene-Unnamed_609
Caption: of 698 manually curated gene sets with a neural theme (subdivided into eight categories) (**Supplementary Dataset 2**)

Genes (9): SIRT6, YTHDC1, SGIP1, PSMD11, ASIC3, NME4, MTMR9, RTN4, OR8B3
Column: NIHMS1537448-supplement-SI_dataset_2.xlsx-SI_Dataset_S2_MAGMA-neural-gene-Unnamed_610
Caption: of 698 manually curated gene sets with a neural theme (subdivided into eight categories) (**Supplementary Dataset 2**)

Genes (10): DECR2, HDAC7, OR8B4, ARF3, MAPRE2, FGD3, KL, ERF, AK8, LIG3
Column: NIHMS1537448-supplement-SI_dataset_2.xlsx-SI_Dataset_S2_MAGMA-neural-gene-Unnamed_611
Caption: of 698 manually curated gene sets with a neural theme (subdivided into eight categories) (**Supplementary Dataset 2**)

Genes (10): SHCBP1, OR8B8, EIF4G3, MPG, IFT25, FNDC8, YWHAE, OTOF, XIRP1, OLIG3
Column: NIHMS1537448-supplement-SI_dataset_2.xlsx-SI_Dataset_S2_MAGMA-neural-gene-Unnamed_612
Caption: of 698 manually curated gene sets with a neural theme (subdivided into eight categories) (**Supplementary Dataset 2**)

Genes (8): RIPPLY3, SH3GLB2, LHFPL4, NLE1, VPS35, OR8B12, ARX, ECEL1
Column: NIHMS1537448-supplement-SI_dataset_2.xlsx-SI_Dataset_S2_MAGMA-neural-gene-Unnamed_613
Caption: of 698 manually curated gene sets with a neural theme (subdivided into eight categories) (**Supplementary Dataset 2**)

Genes (9): GSX2, PBRM1, QKI, ORC6, FGFRL1, PEX12, LRRC7, MUC5B, CRTC1
Column: NIHMS1537448-supplement-SI_dataset_2.xlsx-SI_Dataset_S2_MAGMA-neural-gene-Unnamed_614
Caption: of 698 manually curated gene sets with a neural theme (subdivided into eight categories) (**Supplementary Dataset 2**)

Genes (9): OR8A1, PIKFYVE, PDHB, RIPK4, FBXO45, AP2B1, ARHGEF6, C2orf42, MYLK3
Column: NIHMS1537448-supplement-SI_dataset_2.xlsx-SI_Dataset_S2_MAGMA-neural-gene-Unnamed_615
Caption: of 698 manually curated gene sets with a neural theme (subdivided into eight categories) (**Supplementary Dataset 2**)

Genes (9): COBL, CHCHD3, RDM1, HDIP1, PANX3, GSX1, PRUNE2, ATG5, CYCS
Column: NIHMS1537448-supplement-SI_dataset_2.xlsx-SI_Dataset_S2_MAGMA-neural-gene-Unnamed_616
Caption: of 698 manually curated gene sets with a neural theme (subdivided into eight categories) (**Supplementary Dataset 2**)

Genes (9): UTP20, SLC4A7, HOMER1, EBF3, LYZL6, FAM20A, GNAZ, FYRD1, PHKB
Column: NIHMS1537448-supplement-SI_dataset_2.xlsx-SI_Dataset_S2_MAGMA-neural-gene-Unnamed_617
Caption: of 698 manually curated gene sets with a neural theme (subdivided into eight categories) (**Supplementary Dataset 2**)

Genes (8): ADAMTS4, HYDIN, PYGB, SRCIN1, WDR4, ASPM, UBR5, SIAE
Column: NIHMS1537448-supplement-SI_dataset_2.xlsx-SI_Dataset_S2_MAGMA-neural-gene-Unnamed_618
Caption: of 698 manually curated gene sets with a neural theme (subdivided into eight categories) (**Supplementary Dataset 2**)

Genes (9): SEC14L5, KRT9, BEST3, SPA17, EIF4A2, CAMSAP1, OR10A4, BNC2, GAL3ST1
Column: NIHMS1537448-supplement-SI_dataset_2.xlsx-SI_Dataset_S2_MAGMA-neural-gene-Unnamed_619
Caption: of 698 manually curated gene sets with a neural theme (subdivided into eight categories) (**Supplementary Dataset 2**)

Genes (9): GDF15, TFAP2E, UQCRC1, BRD7, MBTD1, ACLY, VSIG2, ZNFX1, NR2F1
Column: NIHMS1537448-supplement-SI_dataset_2.xlsx-SI_Dataset_S2_MAGMA-neural-gene-Unnamed_620
Caption: of 698 manually curated gene sets with a neural theme (subdivided into eight categories) (**Supplementary Dataset 2**)

Genes (8): NR1D1, TTC7B, DYM, HMX3, VWCE, NAGPA, ESAM, STAT5B
Column: NIHMS1537448-supplement-SI_dataset_2.xlsx-SI_Dataset_S2_MAGMA-neural-gene-Unnamed_621
Caption: of 698 manually curated gene sets with a neural theme (subdivided into eight categories) (**Supplementary Dataset 2**)

Genes (9): ALG1, MSANTD2, CLOCK, STAT5A, BCOR, SLFN5, ATXN1L, TRPM3, YWHAH
Column: NIHMS1537448-supplement-SI_dataset_2.xlsx-SI_Dataset_S2_MAGMA-neural-gene-Unnamed_622
Caption: of 698 manually curated gene sets with a neural theme (subdivided into eight categories) (**Supplementary Dataset 2**)

Genes (9): MYH10, LRRTM1, COASY, TNRC6B, C16orf89, ROBO3, CELSR1, COL25A1, MKS1
Column: NIHMS1537448-supplement-SI_dataset_2.xlsx-SI_Dataset_S2_MAGMA-neural-gene-Unnamed_623
Caption: of 698 manually curated gene sets with a neural theme (subdivided into eight categories) (**Supplementary Dataset 2**)

Genes (9): PNPLA7, PLEKHH3, FSCN1, SHANK2, EEF2KMT, ROBO4, DRAXIN, LMTK1, BPNT2
Column: NIHMS1537448-supplement-SI_dataset_2.xlsx-SI_Dataset_S2_MAGMA-neural-gene-Unnamed_624
Caption: of 698 manually curated gene sets with a neural theme (subdivided into eight categories) (**Supplementary Dataset 2**)

Genes (8): SHISA2, ULK4, CTNND2, MT1E, DLC1, EZH1, HS2ST1, C2CD3
Column: NIHMS1537448-supplement-SI_dataset_2.xlsx-SI_Dataset_S2_MAGMA-neural-gene-Unnamed_625
Caption: of 698 manually curated gene sets with a neural theme (subdivided into eight categories) (**Supplementary Dataset 2**)

Genes (9): FEZF2, HEPACAM, MT1M, NAXD, FEZF1, PSME3, UBA1, CROCC, ADD1
Column: NIHMS1537448-supplement-SI_dataset_2.xlsx-SI_Dataset_S2_MAGMA-neural-gene-Unnamed_626
Caption: of 698 manually curated gene sets with a neural theme (subdivided into eight categories) (**Supplementary Dataset 2**)

Genes (8): CCDC15, FYN, NISCH, IFT57, SEMA3E, RAPGEF2, AOC2, MT1A
Column: NIHMS1537448-supplement-SI_dataset_2.xlsx-SI_Dataset_S2_MAGMA-neural-gene-Unnamed_627
Caption: of 698 manually curated gene sets with a neural theme (subdivided into eight categories) (**Supplementary Dataset 2**)

Genes (9): ARHGAP32, PHYHIP, RPH3A, TTF2, SLC37A2, G6PC1, FIGN, OR8A1, MT1B
Column: NIHMS1537448-supplement-SI_dataset_2.xlsx-SI_Dataset_S2_MAGMA-neural-gene-Unnamed_628
Caption: of 698 manually curated gene sets with a neural theme (subdivided into eight categories) (**Supplementary Dataset 2**)

Genes (9): SNPH, KIF27, NBR1, BRSK2, UBE2O, TMEM218, MAPT, LHX8, MT1F
Column: NIHMS1537448-supplement-SI_dataset_2.xlsx-SI_Dataset_S2_MAGMA-neural-gene-Unnamed_629
Caption: of 698 manually curated gene sets with a neural theme (subdivided into eight categories) (**Supplementary Dataset 2**)

Genes (9): PKNOX2, KLHL22, MT1G, DNAJC6, DHX9, OCLN, POMGNT1, MARK2, ARL4D
Column: NIHMS1537448-supplement-SI_dataset_2.xlsx-SI_Dataset_S2_MAGMA-neural-gene-Unnamed_630
Caption: of 698 manually curated gene sets with a neural theme (subdivided into eight categories) (**Supplementary Dataset 2**)

Genes (8): MAGI2, BRWD1, MEOX1, SLC39A4, HDAC4, MT1H, DIP2B, EI24
Column: NIHMS1537448-supplement-SI_dataset_2.xlsx-SI_Dataset_S2_MAGMA-neural-gene-Unnamed_631
Caption: of 698 manually curated gene sets with a neural theme (subdivided into eight categories) (**Supplementary Dataset 2**)

Genes (8): BLTP2, MT1X, CHD7, DMWD, SOST, CCT5, FIG4, STT3A
Column: NIHMS1537448-supplement-SI_dataset_2.xlsx-SI_Dataset_S2_MAGMA-neural-gene-Unnamed_632
Caption: of 698 manually curated gene sets with a neural theme (subdivided into eight categories) (**Supplementary Dataset 2**)

Genes (8): TPI1, MPP3, STK25, NCOR1, CNOT1, SRGAP3, PATE1, IFT122
Column: NIHMS1537448-supplement-SI_dataset_2.xlsx-SI_Dataset_S2_MAGMA-neural-gene-Unnamed_633
Caption: of 698 manually curated gene sets with a neural theme (subdivided into eight categories) (**Supplementary Dataset 2**)

Genes (8): CD300LG, CKLF, PATE2, HDAC8, PLP1, DUS1L, TNKS, SLC23A2
Column: NIHMS1537448-supplement-SI_dataset_2.xlsx-SI_Dataset_S2_MAGMA-neural-gene-Unnamed_634
Caption: of 698 manually curated gene sets with a neural theme (subdivided into eight categories) (**Supplementary Dataset 2**)

Genes (8): CKLF-CMTM1, MPP2, MESP1, ABCA2, HYLS1, C2CD2L, SLC12A6, GOLGA7B
Column: NIHMS1537448-supplement-SI_dataset_2.xlsx-SI_Dataset_S2_MAGMA-neural-gene-Unnamed_635
Caption: of 698 manually curated gene sets with a neural theme (subdivided into eight categories) (**Supplementary Dataset 2**)

Genes (8): PLCH2, CMTM1, PPY, PUS3, GLMN, BARX1, AKT3, TOM1L2
Column: NIHMS1537448-supplement-SI_dataset_2.xlsx-SI_Dataset_S2_MAGMA-neural-gene-Unnamed_636
Caption: of 698 manually curated gene sets with a neural theme (subdivided into eight categories) (**Supplementary Dataset 2**)

Genes (8): PHF20, MTCL3, PYY, NR2E3, PDGFC, CES2, CAMSAP1, DDX25
Column: NIHMS1537448-supplement-SI_dataset_2.xlsx-SI_Dataset_S2_MAGMA-neural-gene-Unnamed_637
Caption: of 698 manually curated gene sets with a neural theme (subdivided into eight categories) (**Supplementary Dataset 2**)

Genes (8): AMY2B, VCAN, SNPH, BCL2L11, CES3, CDON, TMEM101, ANKH
Column: NIHMS1537448-supplement-SI_dataset_2.xlsx-SI_Dataset_S2_MAGMA-neural-gene-Unnamed_638
Caption: of 698 manually curated gene sets with a neural theme (subdivided into eight categories) (**Supplementary Dataset 2**)

Genes (8): RPUSD4, SH2D3C, VSNL1, SASH1, MRTFB, CYP26B1, LSM12, CES4A
Column: NIHMS1537448-supplement-SI_dataset_2.xlsx-SI_Dataset_S2_MAGMA-neural-gene-Unnamed_639
Caption: of 698 manually curated gene sets with a neural theme (subdivided into eight categories) (**Supplementary Dataset 2**)

Genes (8): EPHA1, SIRAL1, FSD1, AGRP, COPG1, USH1C, G6PC3, INPP5E
Column: NIHMS1537448-supplement-SI_dataset_2.xlsx-SI_Dataset_S2_MAGMA-neural-gene-Unnamed_640
Caption: of 698 manually curated gene sets with a neural theme (subdivided into eight categories) (**Supplementary Dataset 2**)

Genes (8): ABI2, FOXRED1, TMOD2, CDH3, CACNA1B, EP400, RGMA, HDAC5
Column: NIHMS1537448-supplement-SI_dataset_2.xlsx-SI_Dataset_S2_MAGMA-neural-gene-Unnamed_641
Caption: of 698 manually curated gene sets with a neural theme (subdivided into eight categories) (**Supplementary Dataset 2**)

Genes (7): PLXNC1, ATAT1, TIRAP, TRIM6, FAM20C, CHN1, HROB
Column: NIHMS1537448-supplement-SI_dataset_2.xlsx-SI_Dataset_S2_MAGMA-neural-gene-Unnamed_642
Caption: of 698 manually curated gene sets with a neural theme (subdivided into eight categories) (**Supplementary Dataset 2**)

Genes (7): ASB16, ARNT2, CTNNBIP1, DCPS, AGAP2, OLIG2, PRKAR1A
Column: NIHMS1537448-supplement-SI_dataset_2.xlsx-SI_Dataset_S2_MAGMA-neural-gene-Unnamed_643
Caption: of 698 manually curated gene sets with a neural theme (subdivided into eight categories) (**Supplementary Dataset 2**)

Genes (8): SCAI, TMUB2, GDF11, UGGT1, NIP7, ST3GAL4, CDK17, TWSG1
Column: NIHMS1537448-supplement-SI_dataset_2.xlsx-SI_Dataset_S2_MAGMA-neural-gene-Unnamed_644
Caption: of 698 manually curated gene sets with a neural theme (subdivided into eight categories) (**Supplementary Dataset 2**)

Genes (8): WDR90, EPHA4, KIRREL3, DLG3, KCNMA1, GPHN, ATXN7L3, SALL4
Column: NIHMS1537448-supplement-SI_dataset_2.xlsx-SI_Dataset_S2_MAGMA-neural-gene-Unnamed_645
Caption: of 698 manually curated gene sets with a neural theme (subdivided into eight categories) (**Supplementary Dataset 2**)

Genes (8): UBTF, SUCLA2, FBN1, ZMIZ1, SPRY2, DDX19B, UQCRC1, TEAD1
Column: NIHMS1537448-supplement-SI_dataset_2.xlsx-SI_Dataset_S2_MAGMA-neural-gene-Unnamed_646
Caption: of 698 manually curated gene sets with a neural theme (subdivided into eight categories) (**Supplementary Dataset 2**)

Genes (7): FLI1, IRX5, RUNDC3A, VANGL2, EVL, B9D1, SLC6A1
Column: NIHMS1537448-supplement-SI_dataset_2.xlsx-SI_Dataset_S2_MAGMA-neural-gene-Unnamed_647
Caption: of 698 manually curated gene sets with a neural theme (subdivided into eight categories) (**Supplementary Dataset 2**)

Genes (8): DDX19A, GAS7, MRTFB, GSN, CLCN7, KCNJ1, UBE4B, SLC25A39
Column: NIHMS1537448-supplement-SI_dataset_2.xlsx-SI_Dataset_S2_MAGMA-neural-gene-Unnamed_648
Caption: of 698 manually curated gene sets with a neural theme (subdivided into eight categories) (**Supplementary Dataset 2**)

Genes (8): CALB2, TNS3, MIB1, FMN2, MAPK13, APC2, GRN, KCNJ5
Column: NIHMS1537448-supplement-SI_dataset_2.xlsx-SI_Dataset_S2_MAGMA-neural-gene-Unnamed_649
Caption: of 698 manually curated gene sets with a neural theme (subdivided into eight categories) (**Supplementary Dataset 2**)

Genes (7): CRYAB, RHOT2, IFT80, PAK4, PCNX1, SPIRE1, ITGA2B
Column: NIHMS1537448-supplement-SI_dataset_2.xlsx-SI_Dataset_S2_MAGMA-neural-gene-Unnamed_650
Caption: of 698 manually curated gene sets with a neural theme (subdivided into eight categories) (**Supplementary Dataset 2**)

Genes (8): CRAMP1, CFDP1, SORT1, LAMC3, SGSM3, ENPP6, ARHGAP32, GPATCH8
Column: NIHMS1537448-supplement-SI_dataset_2.xlsx-SI_Dataset_S2_MAGMA-neural-gene-Unnamed_651
Caption: of 698 manually curated gene sets with a neural theme (subdivided into eight categories) (**Supplementary Dataset 2**)

Genes (7): SHROOM3, CACNG2, FZD2, BARX2, PGK1, AKT3, RNPEPL1
Column: NIHMS1537448-supplement-SI_dataset_2.xlsx-SI_Dataset_S2_MAGMA-neural-gene-Unnamed_652
Caption: of 698 manually curated gene sets with a neural theme (subdivided into eight categories) (**Supplementary Dataset 2**)

Genes (8): HNRNPUL1, SEMA3A, EIF4A1, GABRA1, TMEM170A, TOLLIP, CCDC43, WDR19
Column: NIHMS1537448-supplement-SI_dataset_2.xlsx-SI_Dataset_S2_MAGMA-neural-gene-Unnamed_653
Caption: of 698 manually curated gene sets with a neural theme (subdivided into eight categories) (**Supplementary Dataset 2**)

Genes (8): OVOL2, CHRND, TMEM45B, PTCH1, MAP1LC3A, TUBB3, ADAM11, ADAMTS18
Column: NIHMS1537448-supplement-SI_dataset_2.xlsx-SI_Dataset_S2_MAGMA-neural-gene-Unnamed_654
Caption: of 698 manually curated gene sets with a neural theme (subdivided into eight categories) (**Supplementary Dataset 2**)

Genes (8): DMRT3, AGAP2, GJC1, BASP1, NFRKB, MAPK3, CPT1C, NUDT7
Column: NIHMS1537448-supplement-SI_dataset_2.xlsx-SI_Dataset_S2_MAGMA-neural-gene-Unnamed_655
Caption: of 698 manually curated gene sets with a neural theme (subdivided into eight categories) (**Supplementary Dataset 2**)

Genes (8): APLP2, CNP, SNX5, SLC25A19, SEC24B, HIGD1B, VAT1L, RPLP0
Column: NIHMS1537448-supplement-SI_dataset_2.xlsx-SI_Dataset_S2_MAGMA-neural-gene-Unnamed_656
Caption: of 698 manually curated gene sets with a neural theme (subdivided into eight categories) (**Supplementary Dataset 2**)

Genes (8): CBR3, ALX4, SND1, TRIM32, ST14, MERTK, EFTUD2, CLEC3A
Column: NIHMS1537448-supplement-SI_dataset_2.xlsx-SI_Dataset_S2_MAGMA-neural-gene-Unnamed_657
Caption: of 698 manually curated gene sets with a neural theme (subdivided into eight categories) (**Supplementary Dataset 2**)

Genes (8): ITPR1, NCAM1, MSLN, PRDM16, DNAAF19, FST, ZBTB44, RPL14
Column: NIHMS1537448-supplement-SI_dataset_2.xlsx-SI_Dataset_S2_MAGMA-neural-gene-Unnamed_658
Caption: of 698 manually curated gene sets with a neural theme (subdivided into eight categories) (**Supplementary Dataset 2**)

Genes (8): BCO1, ADAMTS15, ZBTB18, SMOC1, ADD2, SEC14L1, FAM187A, RGS22
Column: NIHMS1537448-supplement-SI_dataset_2.xlsx-SI_Dataset_S2_MAGMA-neural-gene-Unnamed_659
Caption: of 698 manually curated gene sets with a neural theme (subdivided into eight categories) (**Supplementary Dataset 2**)

Genes (7): GTF2IRD1, GFAP, SNX19, DSCAML1, NXN, FMNL3, HOXB13
Column: NIHMS1537448-supplement-SI_dataset_2.xlsx-SI_Dataset_S2_MAGMA-neural-gene-Unnamed_660
Caption: of 698 manually curated gene sets with a neural theme (subdivided into eight categories) (**Supplementary Dataset 2**)

Genes (7): NTM, HSD17B2, TAOK1, UNC13B, DNAH2, EBF2, KIF18B
Column: NIHMS1537448-supplement-SI_dataset_2.xlsx-SI_Dataset_S2_MAGMA-neural-gene-Unnamed_661
Caption: of 698 manually curated gene sets with a neural theme (subdivided into eight categories) (**Supplementary Dataset 2**)

Genes (8): C1QL1, SLC19A2, OR5M9, MPHOSPH6, CSRNP1, NTRK3, BMAL1, CAMK2A
Column: NIHMS1537448-supplement-SI_dataset_2.xlsx-SI_Dataset_S2_MAGMA-neural-gene-Unnamed_662
Caption: of 698 manually curated gene sets with a neural theme (subdivided into eight categories) (**Supplementary Dataset 2**)

Genes (8): RPUSD1, SPATA19, NOMO1, STXBP1, CRMP1, ARFGEF2, DCAKD, CREB3L2
Column: NIHMS1537448-supplement-SI_dataset_2.xlsx-SI_Dataset_S2_MAGMA-neural-gene-Unnamed_663
Caption: of 698 manually curated gene sets with a neural theme (subdivided into eight categories) (**Supplementary Dataset 2**)

Genes (8): NMT1, IGSF9B, DPYSL4, CHTF18, BCL11B, SCRIB, MOG, SH3BP4
Column: NIHMS1537448-supplement-SI_dataset_2.xlsx-SI_Dataset_S2_MAGMA-neural-gene-Unnamed_664
Caption: of 698 manually curated gene sets with a neural theme (subdivided into eight categories) (**Supplementary Dataset 2**)

Genes (8): DNAH5, ACD, MLYCD, SNTB2, PLCD3, NCAPD3, CACNB1, NPC2
Column: NIHMS1537448-supplement-SI_dataset_2.xlsx-SI_Dataset_S2_MAGMA-neural-gene-Unnamed_665
Caption: of 698 manually curated gene sets with a neural theme (subdivided into eight categories) (**Supplementary Dataset 2**)

Genes (8): STAMBP, STXBP3, VPS26B, PDE8B, MBOAT7, OSGIN1, TMOD1, HEXIM1
Column: NIHMS1537448-supplement-SI_dataset_2.xlsx-SI_Dataset_S2_MAGMA-neural-gene-Unnamed_666
Caption: of 698 manually curated gene sets with a neural theme (subdivided into eight categories) (**Supplementary Dataset 2**)

Genes (8): ATP6V1G2, PDE4B, HEXIM2, BTBD10, NECAB2, KCTD20, FKRP, LBX1
Column: NIHMS1537448-supplement-SI_dataset_2.xlsx-SI_Dataset_S2_MAGMA-neural-gene-Unnamed_667
Caption: of 698 manually curated gene sets with a neural theme (subdivided into eight categories) (**Supplementary Dataset 2**)

Genes (8): DNAH9, SALL2, MCPH1, B3GNT2, FMNL1, SLC38A8, THYN1, ATP6V0D1
Column: NIHMS1537448-supplement-SI_dataset_2.xlsx-SI_Dataset_S2_MAGMA-neural-gene-Unnamed_668
Caption: of 698 manually curated gene sets with a neural theme (subdivided into eight categories) (**Supplementary Dataset 2**)

Genes (8): TOP1, TUBB2A, SPATA32, CERS1, NSF, MBTPS1, DYNC2H1, ACAD8
Column: NIHMS1537448-supplement-SI_dataset_2.xlsx-SI_Dataset_S2_MAGMA-neural-gene-Unnamed_669
Caption: of 698 manually curated gene sets with a neural theme (subdivided into eight categories) (**Supplementary Dataset 2**)

Genes (8): APH1A, PTH, BCAN, HPS6, ARHGAP27, DLG5, TBR1, DNAAF1
Column: NIHMS1537448-supplement-SI_dataset_2.xlsx-SI_Dataset_S2_MAGMA-neural-gene-Unnamed_670
Caption: of 698 manually curated gene sets with a neural theme (subdivided into eight categories) (**Supplementary Dataset 2**)

Genes (8): TTC21B, KDM6B, SPPL2C, TAF1C, UPF3A, FAR1, GLIPR2, AP4B1
Column: NIHMS1537448-supplement-SI_dataset_2.xlsx-SI_Dataset_S2_MAGMA-neural-gene-Unnamed_671
Caption: of 698 manually curated gene sets with a neural theme (subdivided into eight categories) (**Supplementary Dataset 2**)

Genes (7): GLRA2, ADAD2, TCTN2, MAPT, BRSK2, RHOB, SLC12A7
Column: NIHMS1537448-supplement-SI_dataset_2.xlsx-SI_Dataset_S2_MAGMA-neural-gene-Unnamed_672
Caption: of 698 manually curated gene sets with a neural theme (subdivided into eight categories) (**Supplementary Dataset 2**)

Genes (8): RRAS2, STH, SPEF2, SV2B, KCNG4, CKAP5, CHL1, DOT1L
Column: NIHMS1537448-supplement-SI_dataset_2.xlsx-SI_Dataset_S2_MAGMA-neural-gene-Unnamed_673
Caption: of 698 manually curated gene sets with a neural theme (subdivided into eight categories) (**Supplementary Dataset 2**)

Genes (8): NES, WNT3, COPB1, WFDC1, ABCG1, MTMR12, GRHL2, SH3GL1
Column: NIHMS1537448-supplement-SI_dataset_2.xlsx-SI_Dataset_S2_MAGMA-neural-gene-Unnamed_674
Caption: of 698 manually curated gene sets with a neural theme (subdivided into eight categories) (**Supplementary Dataset 2**)

Genes (8): PGAP1, GJB6, DLAT, ATP2C2, WNT9B, PSMA1, PDCD1, LRP8
Column: NIHMS1537448-supplement-SI_dataset_2.xlsx-SI_Dataset_S2_MAGMA-neural-gene-Unnamed_675
Caption: of 698 manually curated gene sets with a neural theme (subdivided into eight categories) (**Supplementary Dataset 2**)

Genes (8): CEP290, PSMA1, USP32, PPARGC1A, MEAK7, PPRC1, UNC13A, KPNB1
Column: NIHMS1537448-supplement-SI_dataset_2.xlsx-SI_Dataset_S2_MAGMA-neural-gene-Unnamed_676
Caption: of 698 manually curated gene sets with a neural theme (subdivided into eight categories) (**Supplementary Dataset 2**)

Genes (8): SYN1, OSBPL7, DIRAS2, MMP24, FUZ, MOB2, COTL1, AGO1
Column: NIHMS1537448-supplement-SI_dataset_2.xlsx-SI_Dataset_S2_MAGMA-neural-gene-Unnamed_677
Caption: of 698 manually curated gene sets with a neural theme (subdivided into eight categories) (**Supplementary Dataset 2**)

Genes (8): CALCB, FBXO11, LRRC46, PCDHGA12, AFG3L2, ULK1, GNG13, ADD1
Column: NIHMS1537448-supplement-SI_dataset_2.xlsx-SI_Dataset_S2_MAGMA-neural-gene-Unnamed_678
Caption: of 698 manually curated gene sets with a neural theme (subdivided into eight categories) (**Supplementary Dataset 2**)

Genes (8): CALCA, SCRN2, OPRL1, TUBB3, AP3M2, CRISPLD2, ABLIM1, OPA3
Column: NIHMS1537448-supplement-SI_dataset_2.xlsx-SI_Dataset_S2_MAGMA-neural-gene-Unnamed_679
Caption: of 698 manually curated gene sets with a neural theme (subdivided into eight categories) (**Supplementary Dataset 2**)

Genes (8): SCUBE1, ARHGEF4, VAX1, METTL22, INSC, PRR15L, MSN, TRPV5
Column: NIHMS1537448-supplement-SI_dataset_2.xlsx-SI_Dataset_S2_MAGMA-neural-gene-Unnamed_680
Caption: of 698 manually curated gene sets with a neural theme (subdivided into eight categories) (**Supplementary Dataset 2**)

Genes (8): TRIOBP, NFE2L1, CAMKK2, DUSP8, ABAT, NRXN1, POLRMT, SP6
Column: NIHMS1537448-supplement-SI_dataset_2.xlsx-SI_Dataset_S2_MAGMA-neural-gene-Unnamed_681
Caption: of 698 manually curated gene sets with a neural theme (subdivided into eight categories) (**Supplementary Dataset 2**)

Genes (8): RER1, KLHDC4, ASB1, DLGAP2, SOX6, COL18A1, CBX1, RGS7BP
Column: NIHMS1537448-supplement-SI_dataset_2.xlsx-SI_Dataset_S2_MAGMA-neural-gene-Unnamed_682
Caption: of 698 manually curated gene sets with a neural theme (subdivided into eight categories) (**Supplementary Dataset 2**)

Genes (8): KRTAP5-1, APOE, PTPN5, HOXB1, SPRY4, ZC3H18, KLK8, NEB
Column: NIHMS1537448-supplement-SI_dataset_2.xlsx-SI_Dataset_S2_MAGMA-neural-gene-Unnamed_683
Caption: of 698 manually curated gene sets with a neural theme (subdivided into eight categories) (**Supplementary Dataset 2**)

Genes (8): NRIP1, ACBD5, SLC6A13, SHARPIN, ARHGEF15, IGF2BP1, KRTAP5-2, CYBA
Column: NIHMS1537448-supplement-SI_dataset_2.xlsx-SI_Dataset_S2_MAGMA-neural-gene-Unnamed_684
Caption: of 698 manually curated gene sets with a neural theme (subdivided into eight categories) (**Supplementary Dataset 2**)

Genes (8): RAP1GAP2, SPOP, TMEM186, ARSG, NSFL1C, SETBP1, KRTAP5-5, CCM2
Column: NIHMS1537448-supplement-SI_dataset_2.xlsx-SI_Dataset_S2_MAGMA-neural-gene-Unnamed_685
Caption: of 698 manually curated gene sets with a neural theme (subdivided into eight categories) (**Supplementary Dataset 2**)

Genes (8): PLEKHA7, PMM2, SCCPDH, TRAK1, PIAS1, SLC35B1, MIXL1, GTF3C1
Column: NIHMS1537448-supplement-SI_dataset_2.xlsx-SI_Dataset_S2_MAGMA-neural-gene-Unnamed_686
Caption: of 698 manually curated gene sets with a neural theme (subdivided into eight categories) (**Supplementary Dataset 2**)

Genes (7): SAMD14, RPS13, SHANK2, FOXK2, KCNT2, ARL6, CDT1
Column: NIHMS1537448-supplement-SI_dataset_2.xlsx-SI_Dataset_S2_MAGMA-neural-gene-Unnamed_687
Caption: of 698 manually curated gene sets with a neural theme (subdivided into eight categories) (**Supplementary Dataset 2**)

Genes (7): DDX20, ATG9A, PPP1R9B, ARID5B, APRT, TRIM32, PIK3C2A
Column: NIHMS1537448-supplement-SI_dataset_2.xlsx-SI_Dataset_S2_MAGMA-neural-gene-Unnamed_688
Caption: of 698 manually curated gene sets with a neural theme (subdivided into eight categories) (**Supplementary Dataset 2**)

Genes (7): ANTXR1, ABCC8, GTF3C2, SGCA, UNC13A, WDFY3, GALNS
Column: NIHMS1537448-supplement-SI_dataset_2.xlsx-SI_Dataset_S2_MAGMA-neural-gene-Unnamed_689
Caption: of 698 manually curated gene sets with a neural theme (subdivided into eight categories) (**Supplementary Dataset 2**)

Genes (7): ZMAT5, TRAPPC2L, POMK, USH1C, NCOA6, MAGI2, SLC25A11
Column: NIHMS1537448-supplement-SI_dataset_2.xlsx-SI_Dataset_S2_MAGMA-neural-gene-Unnamed_690
Caption: of 698 manually curated gene sets with a neural theme (subdivided into eight categories) (**Supplementary Dataset 2**)

Genes (6): RNF167, KIAA1549, TMEM107, PPFIA3, CBFA2T3, MYCBP2
Column: NIHMS1537448-supplement-SI_dataset_2.xlsx-SI_Dataset_S2_MAGMA-neural-gene-Unnamed_691
Caption: of 698 manually curated gene sets with a neural theme (subdivided into eight categories) (**Supplementary Dataset 2**)

Genes (7): ZNF423, CTSD, ZNF420, ZNF778, MRPL27, SETX, SLX4
Column: NIHMS1537448-supplement-SI_dataset_2.xlsx-SI_Dataset_S2_MAGMA-neural-gene-Unnamed_692
Caption: of 698 manually curated gene sets with a neural theme (subdivided into eight categories) (**Supplementary Dataset 2**)

Genes (7): IQUB, ANKRD11, MYOD1, PACS2, CACNA1G, KIF1B, CBX2
Column: NIHMS1537448-supplement-SI_dataset_2.xlsx-SI_Dataset_S2_MAGMA-neural-gene-Unnamed_693
Caption: of 698 manually curated gene sets with a neural theme (subdivided into eight categories) (**Supplementary Dataset 2**)

Genes (7): SPART, DISP1, KCNQ2, KCNC1, TBX18, CARHSP1, ANKRD40
Column: NIHMS1537448-supplement-SI_dataset_2.xlsx-SI_Dataset_S2_MAGMA-neural-gene-Unnamed_694
Caption: of 698 manually curated gene sets with a neural theme (subdivided into eight categories) (**Supplementary Dataset 2**)

Genes (7): SPG7, NFASC, ZNF423, SERGEF, INCA1, FBXL19, COL27A1
Column: NIHMS1537448-supplement-SI_dataset_2.xlsx-SI_Dataset_S2_MAGMA-neural-gene-Unnamed_695
Caption: of 698 manually curated gene sets with a neural theme (subdivided into eight categories) (**Supplementary Dataset 2**)

Genes (7): VCP, RPL13, NKD1, POLR2A, EPB41L3, TPH1, KIF1C
Column: NIHMS1537448-supplement-SI_dataset_2.xlsx-SI_Dataset_S2_MAGMA-neural-gene-Unnamed_696
Caption: of 698 manually curated gene sets with a neural theme (subdivided into eight categories) (**Supplementary Dataset 2**)

Genes (7): CPNE7, MEF2D, ETFB, SPAG9, MAPK8IP3, SAAL1, ZIC5
Column: NIHMS1537448-supplement-SI_dataset_2.xlsx-SI_Dataset_S2_MAGMA-neural-gene-Unnamed_697
Caption: of 698 manually curated gene sets with a neural theme (subdivided into eight categories) (**Supplementary Dataset 2**)

Genes (7): MRGPRX3, TRIL, NOL6, CA10, HPS4, DPEP1, LPIN1
Column: NIHMS1537448-supplement-SI_dataset_2.xlsx-SI_Dataset_S2_MAGMA-neural-gene-Unnamed_698
Caption: of 698 manually curated gene sets with a neural theme (subdivided into eight categories) (**Supplementary Dataset 2**)

Genes (7): CHMP1A, BAZ2A, MIDN, ARHGEF9, MRGPRX4, SUPT16H, RABEP1
Column: NIHMS1537448-supplement-SI_dataset_2.xlsx-SI_Dataset_S2_MAGMA-neural-gene-Unnamed_699
Caption: of 698 manually curated gene sets with a neural theme (subdivided into eight categories) (**Supplementary Dataset 2**)

Paper: PMC6778520 (part 17 of 22)
